Gene lists read by software from the paper's tables and supplementary files (Rummagene). Names were converted to human gene symbols, whatever the organism studied; row order is not kept.

Genes (16): CXCL8, VEGFA, TNF, CREB1, MMP1, RELA, TP53, PTGS2, MMP9, NOS3, ESR1, FN1, PPARG, STAT1, JUN, AKT1
Column: fmolb-08-664416.nxml--Target_gene
Caption: were selected with "Degree>Mean (21.39) and Betweenness Centrality > Mean (0.0127)", as shown in **Table 2**  The core targets of TW in the treatment of DNAKT1TP53VEGFAPTGS2TNFMMP9JUNFN1CXCL8NOS3PPARGRELAESR1STAT1MMP1CREB1

Paper: PMC8215273
